Gene lists read by software from the paper's tables and supplementary files (Rummagene). Names were converted to human gene symbols, whatever the organism studied; row order is not kept.

Genes (1305): SFTPA2, ACAT2, CLCN5, TIMP1, TOX3, CDK5, RUMY3, C20orf203, IGFL4, MST1, BAIAP2, PDK2, RPIA, ATP2A3, FLRT3, CDH1, CBR1, SLC44A1, DNAH6, SLFN5, NDUFAF1, PMP22, SLC25A42, DESI2, DPY19L1, PHACTR1, ABAT, GCNT2, TAMM41, NRG2, LRCH2, RPS6KA1, PPP2R1B, HIF3A, SLC2A14, SNAI1, AFF2, RIN2, HTR2B, CHRDL1, VAMP1, GRM2, DUOX2, NHERF4, ATAD3B, UQCC3, AJM1, NOD1, PLA2G4C, CACNG2, RLN1, HAS2, GXYLT2, SCN1B, SNCG, TMEM91, OCRL, ADAM21, FNDC3B, FLRT2, ARRB1, SYMPK, BICDL2, MMP17, TEAD1, UBA52, AMOT, NAPRT, GAS2L2, DPEP2NB, DHRS7, TMEM168, ELAC2, CLP1, WFIKKN2, EDEM1, KIF27, GP5, ADAMTS15, ZNF600, SLC6A20, CHM, SNX12, OR2L13, AKR7L, PLD2, TLCD4, HNF4A, RBM24, MRPS26, GRAMD1C, RPP40, G6PC2, ITSN2, TRIM74, BDH2, GDI1, MYRFL, SNAP23, AURKA, SPNS2, MCF2, MPV17L2, NUS1, PIGV, NEGR1, PER2, CXXC5, WIPF3, SOWAHD, CARMIL1, CEACAM19, BBIP1, NOTCH4, CENPI, RBFOX1, SPDYE5, MGST2, SYNJ2BP, PRAMEF10, ZNF765, ACKR3, PLIN5, TBX19, MAD2L1, IL10RB, EEF1AKMT4, CIB1, PTX3, DSE, CHRNA3, RLN2, SMARCA2, DNAH10, CCDC160, CLIC2, ROMO1, NPL, PRMT6, NEFL, CCDC68, ATP11C, TINAGL1, PLEKHH1, FAM24B, NUDT14, SHISA6, ADAMTS7, KIF14, GFAP, MAS1, METTL2B, SNX24, NCLN, FANCM, BACE2, RNF215, IKBIP, CHKB, PEG10, PLA2G4B, SYTL3, UNC5B, TTC5, MANSC1, ARSG, KIF16B, PYDC1, LPAR6, ZFAND2B, NTF3, USP11, C22orf15, THOC5, TGFBR2, SLC24A4, BPIFB1, SLC25A29, SPRY4, ATP2B3, C14orf132, PAPSS2, TNFRSF12A, ATP9B, FEZF1, ANKDD1A, NTS, FAM174A, PIEZO2, PRMT9, MGME1, AP1S3, ATOH8, BEAN1, HSF2BP, CDKL5, C5, SYNM, ARVCF, CENPL, CAMK1, GSTM3, ITGA5, CHST6, ZNF148, SLC4A10, OR2M4, DLC1, SLC5A1, TRIM34, DEPP1, RASD2, FGGY, PHF5A, COL4A6, RASSF7, RASGEF1B, GPR108, NDRG1, VTN, GOLGA6L4, C2orf92, HIRA, SMIM14, ZNF334, USP5, PLD1, TSPAN15, ADRA2A, ZNF521, KLHL12, POLE4, CCDC167, CERS5, DUS3L, CORT, CRTAC1, ZNF354C, CKM, C8orf34, SPDYE17, SLC35H1, NFATC2, FCGBP, HMGCL, LDAF1, SLC17A6, RAB29, STK31, CCDC180, SLC22A14, ARHGAP24, TRDMT1, CH25H, TFPI2, SULT1C2, GGCT, LEF1, PINX1, PLXNB3, PHLDA1, SFT2D2, PPT1, SOX8, RFTN2, ETV1, GFPT2, NPHP1, SLC14A2, BRCC3, NLRC3, U2AF1L4, RHPN1, C1orf116, OR5M10, HAMP, ANAPC16, DIRAS3, SEMA5B, PKMYT1, MEIOC, ZNF432, TMEM143, AASS, PLPP2, HAS1, ASTN2, ATP8B1, HS6ST2, OR4N2, WIPI1, SSTR2, PUDP, MORN5, TTC38, DNASE1, YPEL2, GNRH2, FOXP4, PCDH10, CDHR1, SLC26A6, TMEM203, DR1, OR4D10, IGFBP5, CDH7, MICA, SCIMP, AMPH, STK10, GSTT4, TBL2, SPSB2, EEF1A2, FTSJ1, B3GALT5, ALG13, SEPTIN8, MELK, STON2, C15orf40, SEMA3E, RGPD1, FAM216A, MAPK15, PCDHB14, GABRG3, GFRA1, GLT8D2, WFDC2, PARP4, UBOX5, TMEM255A, PACS2, CPS1, SELENBP1, HOMER3, DEF6, FOXO3, MTMR10, MPI, GTSE1, HTATIP2, BCL2L10, PLCH1, PJA1, ECI2, PCSK1N, SGSH, CRABP2, NCALD, FRZB, RWDD2A, CLECL1, KCNJ6, RSPO3, HNRNPA1L3, GPC4, SLC12A7, HTR3D, CPNE4, GRAMD1B, IFI16, ERI2, FBXW8, POTEI, ANKRD35, ZNF530, LYAR, FAM177B, PNRC2, SOX7, LYPD5, GABRE, SIM2, IGSF8, NFRKB, PRSS27, SHLD2, OR5H1, CD93, TRMT10C, CLCN1, GPR151, NOSTRIN, NEK4, EMX2, ZNF229, PALMD, FAM149A, GABRA3, SMO, RADX, MRPL41, GTF2E2, TONSL, RASGEF1C, VASP, YPEL3, RAP2B, RIBC1, CLCN4, ADHFE1, LYRM1, PDLIM7, PROKR2, CCM2L, CCDC148, SRL, COL12A1, SEC14L2, AMER1, DGCR6, RPS6KA6, ATG10, LNPEP, EFHC2, CCDC152, CXCL12, NFKB1, CADM2, TYW5, DACT1, PLA2G3, AGA, FAM237B, NCS1, RRM2, MGAT4B, BEND4, ADGRV1, CHRDL2, FOXD4L1, DOCK1, AADACL2, SLIT3, ZSWIM2, CAV3, ENC1, RIGI, CBS, EPCAM, LDHC, ZC3HAV1, SLC35A2, ADAMTS1, GPKOW, PTPN18, SPDEF, ISY1, IQCC, SCD5, TIMM10, CLGN, RIOX1, APOBR, NTN4, NPDC1, NHLH2, FAM186A, ANTXR2, JMJD7, ANGPT1, HRH1, DZIP1, C19orf18, POLE, FUOM, FBXO47, CPNE5, CYB5R3, INHBA, ZDHHC21, IL1RAPL1, DNAH1, GREM2, NTM, MYL7, DTX1, FAM50A, BLM, MT3, SOX13, ISG15, MAPKAPK2, GSTM4, ATP6V1E2, SATB2, SNAPC5, SLC31A1, APOLD1, DOK1, TNFRSF19, MAP3K6, TMEM138, RNF103-CHMP3, HBEGF, CFAP68, TSEN2, ITGA7, DLX4, PIAS2, PABPC1L, TMTC2, RAB4A, GABRQ, DIS3L, HDDC2, RPS23, CCDC57, GOSR1, PTH1R, TFAP2C, OLFM3, SIRT3, FARP1, CD9, MTDH, PLEKHH2, PNLDC1, SIGLEC10, EHHADH, TMT1A, TRERF1, FNDC5, KCNH6, FABP3, EFEMP2, SMC1B, TRADD, FANCG, NECTIN3, IK, ANKRD34A, PRDM8, OR2AG1, STK3, INTS10, TKTL1, PILRA, HBP1, IFT25, CCDC17, SORBS3, NES, MED11, COL25A1, EOMES, ARHGEF28, BCL6, NOCT, SLC22A4, SLC19A1, FLRT1, DOHH, ZNF835, NHSL2, DEPDC1, PARD3B, SDK1, LOX, ZFAND4, TMOD2, RSAD2, ELL2, FAM228A, FAM124A, PSCA, ADGRL2, TRHR, TCEANC2, RAX2, SPOCK3, DUSP10, REN, CHD1L, CC2D1B, OGFR, TTC9C, SFXN3, ZDHHC4, BEX3, PREX2, MS4A6A, CPNE2, GABRA2, ITPRIP, CFAP210, HSPA1B, CAMK4, ALDH9A1, KCNS3, CCNJL, TMEM54, HIGD1C, NGFR, CCR7, LST1, PKNOX1, PAXX, MNS1, COX17, S100A6, GLT1D1, ANK1, CENPF, ADORA2B, CFL2, EARS2, ACP6, ZCWPW1, DUT, NDUFA7, MED31, MT1E, RBM44, LPL, ZNF333, KSR1, ZKSCAN3, GEM, RASSF2, PLAAT1, CCDC34, FRAS1, TICAM1, SRP68, POMZP3, ENTREP2, WFDC8, SLC4A7, ECHDC2, DISC1, NPR3, MYO1G, ZIC2, CCDC25, HEMK1, LY86, KIF17, ADAM8, FUT6, CLTCL1, AGAP4, HTRA2, AP4S1, GOLGA6L2, KIAA1958, EVX1, PSPH, C9orf72, DPP4, DHX16, ZNF774, CUBN, TNXB, NCAPD2, LHX4, SPTB, TRIM64B, CUTC, KIF26A, WDR13, SYNPR, DPYD, CFAP418, PYROXD2, ZNF418, CCDC144A, ZMAT2, G6PD, HOXB5, SH3RF3, SERPINB6, IPCEF1, SMOX, MXD4, ZDHHC2, RIC3, PIAS1, DNMBP, POLR1B, CEP57L1, CCDC14, ZNF701, MARK2, ZNF665, TAS2R19, MYH11, CLU, CCDC62, MRM3, BAAT, MMP2, HFM1, PBX2, ZFHX4, AP1S2, PWP2, VAV3, CACNA1G, ABCA1, SYCE3, SHC3, PLEKHA4, HYLS1, KLHL29, CACNG1, PEX5L, ORMDL2, GUCY1B1, CNN2, RPA1, UNC5D, GNG11, MINAR1, HEY1, CDHR3, TMEM160, PLPP5, KRT39, WWTR1, KLHL20, NOTUM, UVSSA, ADAT2, TVP23A, PLOD1, C1S, CFAP221, CCDC33, ETFBKMT, TPMT, LRRC4B, VGF, ZNF680, GHR, ZNF468, DEFB125, FCGRT, PCDHB11, YJEFN3, SEMA6A, SMYD4, DRICH1, MUC3A, PBK, CDK11A, GTF3C5, GARIN5A, KIAA1217, ZNF730, CORO1B, RGMA, TLE4, FOXN4, SFN, ATP13A5, RAD51B, OR6C75, ITPR2, POTEM, KCTD11, PATL2, CBFA2T2, TAS2R30, MRGPRD, ADGRB1, PTPRK, SYT4, MFGE8, CSRP2, GTF3C4, HS3ST3A1, EME1, EPB41L1, C9orf153, GABPB2, COL9A1, ALYREF, FLNA, ZNF132, ZNF682, LHFPL5, SERBP1, CLEC2D, APCDD1, F11R, THAP8, DHRS4L2, BIVM, FGFRL1, NDST1, DUSP9, DCX, CALY, SCPEP1, GLIPR2, IAH1, DIPK2A, ETNK2, CCDC171, RASSF5, DRC7, MRM1, GSTK1, CDC14B, CACHD1, SNCAIP, OR8D4, GRM1, REELD1, CAMK1G, TFE3, FAXDC2, NEUROG1, LMO4, HSD17B14, INPPL1, SNX21, UBE2E2, HSPA1A, S100A10, LIPI, ZNF587, ZNF503, CLVS2, NGRN, NPSR1, POGLUT1, FN3KRP, LMO1, NTNG1, ZNF446, ARSD, UBQLN2, ELOVL2, PPP1R12B, BEND7, LHX2, HTR2A, RFLNB, SVIL, ISYNA1, CYP2E1, PRR4, SORCS3, GARIN1A, TLCD3B, BRD9, FRG1, BRINP3, TLL1, FCAMR, DIAPH2, TSHZ2, FAM151B, RALGPS2, MAP3K7CL, LDLRAP1, RUNX2, ENTPD3, KIF13A, SATB1, NUDT19, MSRB2, SEL1L3, SMS, MOGS, CCN2, ASB13, GULP1, VWA8, VCAN, MADCAM1, AHSP, FBXO17, ZNF536, ACSF2, ZNF213, CSNK2A2IP, MATN4, CCDC24, SNTA1, FOXO3B, MYH7, EIF5AL1, BEST1, PHRF1, SAXO6, ZNF611, PCDHGB6, PDF, KLC3, AIG1, GPX1, CHI3L1, ZNF558, THNSL2, PLS3, PLAC9, MSLN, PARP16, TOX, DGCR8, COL13A1, LPP, CTBS, RAB31, NXPH3, MCM3AP, PLK5, ZNF169, NRN1, CDK10, DDX25, TAS2R9, WNT7B, ZNF385C, COL16A1, KRTAP5-8, RIPPLY1, MICAL1, RAB34, DNAJC17, IDH3A, ZDHHC13, MICAL2, NUAK1, CPAP, PLXDC1, GJA1, PXK, TGM5, SOX1, MMP7, SLC40A1, PHF11, AK9, RGS7, CEMIP, KIF2C, TENM3, LYRM9, USP35, TMEM170A, CCDC90B, GFRAL, NFE2L3, CCN3, TMOD1, RIPK1, SHROOM1, SOX3, IFT56, SLC25A10, PAGE2B, DMGDH, TUBB8, BAK1, XKRX, TRANK1, PARD3, PAGR1, SLITRK5, SLC29A3, UNC13B, MCAM, KLK4, AKAP19, OR52A1, PROSER3, RNF217, SFI1, C8orf89, C1orf146, EMD, TNN, OR2A12, ZDHHC11, SPRED3, TSTD1, EPHB4, NBPF20, ZBTB9, STAG3, MRPS10, KCNN4, ZIC1, TCEAL4, MIS18A, CIB2, ZSCAN9, CUX1, MAP1LC3B2, XRCC2, KRT10, STK26, FSTL5, PDZD7, TAFA2, CHRM3, C22orf39, EGR1, SH2D6, ST8SIA4, BTBD17, FSCN2, CYP7B1, TEKT3, OLFML1, DRC3, SCGN, PWWP2B, NIP7, ARRDC1, PHLDB2, UBE2C, DPY19L2, ZNF880, RCN3, CAPN7, TCP11L1, WHRN, ITPKB, CKAP2L, SPINDOC, ATP23, RTL5, TIMP3, CFI, LGALS1, SPON2, ANXA2R, UPF3A, DOK6, RWDD3, METTL22, MYBPC3, SMARCA1, PCSK1, MAPK13, C10orf53, SLC8A3, ZNF285, CUL4B, NEUROG2, STARD9, TYMP, TM6SF2, RAD52, LRRC37A, C1GALT1, SAGE1, PLBD2, MSTN, KHDRBS3, SMAP1, PBLD, MCC, ASS1, CASP4, HJURP, DHX58, GGPS1, DBF4, COL20A1, SLC35D4, SH2D1A, PTN, GALNTL6, RAB26, NEFM, UBAC2, SCN5A, DNMT3B, FANCD2, ZDHHC23, TCEAL7, IMMP2L, MED18, GABRA4, CHCHD5, MAP7D2, ZNF658, SH2B2, RGPD8, SH2D4B, ABCF2, ZNF512, RASSF4, EFNB1, MN1, COL4A5, TNFAIP8, LRRC3B, SLC12A4, HSPA6, OSBPL3, SLC35G1, EMID1, LYRM7, FTCD, ALDH3B1, CRLF3, MRC2, LRP10, CCDC88B, CENPW, RS1, MMP14, SLC23A3, HS3ST3B1, CCNB1IP1, NONO, ALG10B, INTS6L, IQCN, MED26, PCOLCE2, PCSK7, FAM117B, IGHMBP2, FAM234A, UBTD1, NFIC, ST18, ZBTB8B, MXD3, SLC9A2, EGLN3, FANCB, SYT7, ZNF496, CIART, LRRN4, SEMA3B, FAM227B, GCNT7, PLIN4, S100A11, TGFBI, SLCO1B1, BDH1, CA12, PCYT2, LRRK2, PCDHA11, CDH18, ZNF79, HBQ1, OTUD5, WNT2B, MT1F, FAS, HNRNPCL2, WNT7A, RBBP7, ZNF780B, SULT1C4, CDC34, DAP, PRSS54, CRB2, CALB2, TENM2, SYTL4, SCN4B, RTL8B, RGS8, NFKB2, SYT12, SYNPO2L, UBE2O, ARHGAP8, EEPD1, NOA1, IBA57, HNRNPA1L2, ZNF850, SEPTIN11, CDK9, GGACT, CDCA3, MYH14, CCDC137, PPM1K, BTBD6, TTR, EPN3, C1QTNF6, NCKAP5, POC1A, CES5A, TMEM182, C18orf32, EFHD2, COL11A1, RBCK1, ATMIN, ABCG1, ITGB5, PSMD7, SEPTIN6, TMEM132A, RNF157, S1PR1, NDST4, LMF1, JADE3, AKR1C1, C1orf35, EMILIN3, INSYN2A, MASP1, SPIN2B, CFAP77, USF1, PCSK6, TAGLN2, SYN1, CASP6, GEN1, TSPAN10, KRT6A, VSTM2B, SHISA9, PBX4, TRIB3, ACY1, CCNE1, PIMREG, EBPL, AXL, IL6ST, SHISA4, METTL17, ADCY6, TMEM108, MTHFSD, PIGQ, LRR1, MBNL1, LCN15, GPC6, GSE1, GPC3, PCNX4, LAG3, QPRT, ACSS3, C2orf80, FAM135B, DIAPH3, CEP126, THTPA, CECR2, BHLHE22, SLC25A27, LRRK1, SAPCD2, KCNT1, TRAPPC6A, CCDC73, PRKG1, MRPL4, GDA, CDK20, PECR, HEG1, TMTC1, AR, DACH2, BAIAP2L1, CCDC194, UPP1, OSTF1, MTPN, PIM2, ELMOD1, SPMIP4, MANF, PEX2, ARID5B, PACSIN3, SLC15A5, PLEKHG4B, ISG20, GALNT13, NECAB1, TIMM17B, ZCCHC12, GRK6, SGK2, DNAJC15, SPEF2, TSHZ3, FBXL22, KIRREL2, RPAIN, CALD1, ADCYAP1, SPSB4, MORN3
Column: 41467_2026_78474_MOESM4_ESM.xlsx-Suppl_Data_2d-Gene

Genes (229): NBPF14, SLC35E2B, RABL2B, FAM221A, FUNDC1, UBXN11, FSIP2, ZNF214, ZNF610, NUTM2G, PCSK9, RALGDS, SPDYE2B, SPDYE2, COL6A2, ARL17A, CNTFR, HEATR4, CNTNAP3B, ZNF83, ZNF717, LOC102724594, TBC1D3L, TAFA5, PCDHB8, ENOSF1, ZNF266, RENBP, NPIPB5, NBPF11, RASA4, C12orf43, PCDHB5, SORCS1, CAPN15, AGAP9, EFHC1, ZNF280D, ARFGAP2, PLXNA2, RGPD2, PTS, SLC75A1, SDF4, KMT5A, ACADM, TCERG1L, CDH8, GPD1L, LRRC75B, ZSCAN22, EPHA10, KRABD2, ZNF302, SYNDIG1, LRWD1, LRRC37A2, ENTPD6, TARBP1, LDOC1, RABL2A, EIF1AY, MNMIP1, POLR2J2, HIC1, ZNG1E, NBPF26, POTEF, TSSK4, TRMT9B, NOL4L, POU3F4, NUDT13, DCC, PDHA1, CABP7, AMH, PAX6, RASA4B, HS6ST1, NBPF1, EFCAB13, RMI1, UTY, IFI44, MUC20, CATSPER2, SLC35G5, GPSM2, PLEKHJ1, CSAD, TP53I11, SLC35G2, TTN, NNAT, PRDX5, ZNF548, CDHR2, PLGLB1, KCNN3, ZNF124, PLGLB2, SFXN4, CYP2A6, TIMM23B, ZNF138, ABRACL, KNTC1, NLGN4Y, NPIPA1, DHPS, BTNL9, UQCRHL, OR1M1, LPAR2, ZNF117, PTK6, SNRNP40, MCM3, SCRG1, XRRA1, CNTNAP5, PIGZ, IMPACT, MEMO1, CACNG4, CCDC74A, PCDHGB4, ZC3H4, NBPF12, RTL1, NIPSNAP1, TRIM35, PCDHGA8, ZNF718, HSD17B11, POLR2J3, EDA2R, KDM5D, LRRC8B, PDIA2, GTF2IRD2, DDX3Y, ARL17B, CYP2D7, PCNX3, NPIPA5, TOB1, PRRG3, UBAP1L, COCH, CCN1, NBPF15, TOMM22, RPS4Y1, GTF2IRD2B, TPCN2, SMN2, CEPT1, TNFRSF10B, ZNF677, DCAF12, DOCK9, MINK1, FN3K, SORL1, CC2D1A, SNX19, DNASE2, ADAMTS5, NARF, HYDIN, ZNF91, SRP9, SRGAP2C, NAIP, ASRGL1, POTEE, TM7SF3, ROBO3, DPP10, ARHGAP27, CENPT, TMEM175, ZNF75A, PCDHB16, UBA7, COL6A1, ZNF404, GOLGA6L9, RUMY4, MORN1, PGAP3, CHTF18, WASHC1, POP5, SNX5, ULBP2, SCNN1D, TRIM16, NCR3LG1, PDLIM4, WFIKKN1, CEP152, SHISA7, SORD, ZNF354A, GSTM2, ZNF195, ANKRD20A1, DARS2, PCDHA2, AMT, COQ7, SPINK5, RBM11, PPARD, ZNF439, USP9Y, SRGAP2B, ZNF836, ELAVL2, CCDC93, TMEM245, GOLGA8A, CERCAM, CHST15, SH3GL2, NCAM2
Column: 41467_2026_78474_MOESM4_ESM.xlsx-Suppl_Data_2e-Gene

Genes (211): RBM4, AVP, FAM153A, CTSF, OPHN1, BCL7C, DUSP23, MMP25, MIER2, CLN3, UBE2D4, TCEAL1, GATM, INSL3, CRYBA1, CRYBB2, PTRH1, TBL1X, KCND1, BOLA1, RSPO4, ANXA11, CCNQ, SERINC2, GANC, ZNF559, VAT1L, FKBP1C, TTC32, SMIM10L2A, EIF4A3, SYAP1, MEIG1, PVRIG, FLNC, NPIPB11, JMJD7-PLA2G4B, ABCC6, C1QTNF12, SHROOM2, CSNK1G2, PLEKHB2, CCL4L2, GYG2, DDRGK1, DNAAF3, GTPBP10, IRAK1, SOX11, MPV17L, MAPKBP1, BBS5, FAM90A26, FOXD4L6, NPIPB2, CHMP2B, UCN, HLA-B, ZNF736, TMEM132B, ITGB1BP2, TRAF1, FOXD4, TMEM185A, KDM1B, LRRC61, MYCBPAP, GSTT2B, KLF5, FAM50B, NSMCE1, NLRX1, NPIPA7, PGAM4, LDHA, ABLIM1, TREX2, NPIPB8, NCAPH2, PAK3, ABCC8, DOC2B, TRIM52, FGF13, ADAMTS13, TAF11L13, SDSL, PROZ, ZNF8, NPIPA3, BIRC7, NPIPB9, THEM4, TFR2, HLA-E, NLE1, CDH5, TMEM164, SPTBN5, C5orf63, LAGE3, TRAF4, SPATA4, SGCG, PRTFDC1, GSAP, NPIPB15, DNHD1, AIFM2, COX6B2, XCL1, SLC38A5, ARMH1, PGM5, YPEL1, MBNL2, SRFBP1, EDN1, PADI2, GNG12, DZIP1L, LASP1NB, RHCG, RP9, RIBC2, EPB42, SLC45A3, CSKMT, PTGER1, COPG2, PRKCB, PRKAR1B, GPR143, TNNI3, KLRD1, VGLL4, EIF5A, GSK3A, FSAF1, FOXD4L5, SLIT2, KANK1, HDGFL2, DOCK11, RRBP1, WDR82, DPP7, XCL2, NOP53, RPS4X, NTN5, ABCG5, NEK9, COG3, TKFC, GSTT2, TEX22, NPIPB6, TXLNG, TCEAL3, NPIPB12, CD300A, CDK16, FBLIM1, ZBTB33, CARD14, SPDYE16, TRAF7, FOXD4L3, PLIN2, REC8, WDR97, AJAP1, CILP, NMRAL1, RNF212, LLGL1, NOP14, ECM1, SYCP2L, STEAP2, MEIOB, COA7, TUBA1C, VAX2, SP140L, CCDC22, DYDC2, ZFP3, AMBN, CREB3L4, SLITRK2, RBMXL1, JMJD4, CPLANE2, TMEM47, PMS2, SKI, CCL4, ZIC4, DRP2, SLITRK4, PCSK4, ZP3, FSCN1, MED14, RNF122, OXSM, ZC2HC1C, ARHGDIG, ARPIN
Column: 41467_2026_78474_MOESM4_ESM.xlsx-Suppl_Data_2f-Gene

Genes (456): ZNF296, AEN, TTYH3, APOLD1, IFI44L, NECAB1, PCSK1, ZBTB9, GET3, SLC41A3, NPIPB3, CRIP2, TBR1, NAGPA, MMP24OS, NUP50, CDC50A, PDE1C, PTPRZ1, GPR88, BCL11B, ADCY6, FAM149A, KPNA2, CNTN1, TMEM39B, PON2, PFKL, TAFA2, PLPPR4, IFT80, UCP2, SCD5, CACNG5, ADAT1, LAMA1, PLPPR2, SNX21, FOXO3B, GABRB2, CSMD2, IGSF8, TTL, GSDME, FLRT2, C1S, RNF138, ZNG1A, TMEM168, DHRS3, SHTN1, C4A, SELENOT, HAS3, ZNF407, HACD2, TM2D3, KLHL29, HIGD1A, PDK2, EMC4, TP53AIP1, PLOD1, IFITM2, ZNF385D, FAM117B, APEX1, ALKBH2, UNC5A, VDAC2, FUT8, ZNF77, S1PR1, BORA, RTN3, MICA, ARC, PIGH, DGCR6, FAM3C, AIG1, NIN, STK33, IGFBP5, ZSCAN9, ZNG1B, C5orf15, OLFM3, NUS1, GALNT14, FGF12, CSTF1, EFHD2, CLDND1, PRDM8, NDFIP1, TMEM242, HP1BP3, STRA6, TEKT3, ZNF286A, C6orf89, TBC1D2B, TMEM120B, CYP8B1, MADCAM1, CLVS2, EGFL7, XRCC2, GABRB3, GPM6A, RCAN1, NPR3, NOA1, TOR1A, POTEI, GTF2H2C, BDH1, RIPOR2, BCL11A, DCTPP1, C1GALT1, GPR19, TRIP6, LMNB1, CACNA1G, SIRT3, MTMR9, XAB2, RHBDL3, FSTL5, C11orf87, FAM174A, FOXRED2, NPTN, PRR13, COL6A3, EGFR, MGAT4C, CCDC90B, ZNF804A, SFT2D2, ETFRF1, ATP2B1, P2RX3, ARHGAP11B, ZNF850, CDH7, ITGAE, VRK1, RALYL, MEGF9, GSTM3, ZC3HAV1, ZWINT, ENTPD1, NEGR1, GPR153, CXADR, HCN1, GAS2L2, EGF, XRCC3, LRRC4, PLD6, UNC13A, OLFM1, RCC1, SSTR2, SLC6A15, GPC6, SYT14, ARRDC4, PRKCE, ZNF446, APLP1, DPY19L2, HKDC1, CEACAM19, RGS7, TAS2R30, STK10, GSKIP, FAM171B, NGRN, C1QTNF3, TWF1, SLC25A29, SEMA5A, GRIA2, AKR1C1, PLEKHA2, ZNF285, ATRNL1, ACAD8, THOC3, MGLL, FAM24B, LRRCC1, SEZ6L2, SIPA1L2, ITM2C, NPC1, ZNF551, CFAP96, KCNJ6, CDKN1A, DDX25, TPI1, RGS7BP, ADAMTS1, ENC1, LDB2, TIMM22, SCG3, MYO5B, ZNF334, SULF1, DIRAS1, DUS3L, COLEC10, FAM107A, EPB41L3, IFITM3, RTN4IP1, CXCL14, NELL2, IGSF21, ELAVL3, RGS16, C3orf18, UPF3A, ZNF611, GAREM1, PPT1, SATB1, TOX, SLC15A5, TRAPPC6A, PTCHD4, BAIAP2, OCIAD2, CD24, CAMK4, POMZP3, ISLR, INPP5D, PPP1R1B, HDAC9, GRIK3, RNF5, BCAT1, STXBP6, UQCRFS1, SGCB, TMEM50A, GPR27, ATP1A3, TTC5, B3GAT2, SDCBP2, LRRC3B, ACVR2A, RAB39A, ARMC7, SNX7, TNFRSF13C, GGPS1, NUTF2, GRIK2, TRIM71, ZNF440, INSM1, CSGALNACT1, TTLL7, SPTBN1, ALAD, ELAC2, IMMP2L, DNAH11, ADAM8, SPOCK1, SEMA3A, PDPN, MED31, SMIM17, IAH1, ZMAT3, ADAMTS3, TMEM177, AKR7L, ASXL3, DEPP1, PPFIA4, SIAH3, PDE1A, TMEM221, RBM48, AGPAT4, KIRREL2, CYYR1, HS3ST4, VWA3B, SLC2A3, KANK4, ACP6, DOK6, PALMD, HMGN2, DGKH, SNRPN, CCNI2, CHST11, CADM2, LRRC37A, LRRC7, LINS1, LRRN3, ZDHHC21, CDH4, LAG3, ACTL6A, EPHA5, GALNTL6, MOK, KAT2B, PTPRM, RIC3, CHST14, TMEM196, RUMY2, C2orf66, DACT1, NRXN1, ZNF26, CBFA2T2, GPR75, PLEKHF2, DBI, GINS1, TIMM10, TM2D2, PASK, MLST8, CELF4, SLC35B2, PCSK7, PHACTR1, BIVM, SLCO3A1, CHGA, CDO1, TIMP3, CHRFAM7A, KIF14, TMEM108, FRRS1L, ETFA, LMO7, SYN3, NBPF10, RGS20, CNGA3, METTL1, DBF4B, EXOSC8, SOX15, GABPB2, FBN2, ATP6V0B, GNB4, INSYN2A, ARSB, ARL6IP1, ZNF224, TMEM250, TRIM67, PENK, LYRM9, GDAP1, PHYHIPL, ZSWIM5, RGS2, AK4, RTN1, DMRTA1, SLITRK6, WIPF3, SPSB2, B3GNT2, PSCA, PGAM1, EBPL, FTCD, TMEM266, CCDC82, SELENBP1, NTS, IFNAR1, DUSP2, PDGFC, BTBD6, CCN3, FAM228A, BAX, FAABTP, SAMD14, EI24, TMEM128, B3GAT1, PIAS2, HYAL2, UBE2N, LIN7A, NDRG1, NRCAM, CHCHD7, CPE, ZNF213, ZNF783, SLC44A1, HEY1, ADAM10, ARL4D, CADM1, DUSP1, FGF11, ZDHHC2, PACS2, NRG3, SLC8A1, RNF103-CHMP3, RWDD3, GGH, NRSN1, FAM241A, CORT, TSEN2, FRZB, DLG2, ARL6IP6, ZNF491, DR1, SLC4A10, TMEM143, MICAL2, WSCD2, PLPPR1, NTN1, METAP1D, SNAP25, PAWR, CRH, GLRB, P2RY12, PLK2
Column: 41467_2026_78474_MOESM4_ESM.xlsx-Suppl_Data_2g-gene

Genes (425): SLC24A4, DMGDH, PPP1R27, CXCL8, SNRNP48, MYOM1, DRG2, ROR1, RASSF4, KLLN, CEACAM1, DTX2, NDST4, DCDC1, ADAT2, SLC2A14, DRC4, NHERF4, DDIT3, DHX16, PROCA1, CFAP221, RSPH10B, CHRNA3, SYTL2, CHST9, CAPG, MTHFSD, LRRC45, SIK1, GTF2E2, S100A10, CREB3L3, MMP15, NEK5, MRM1, LYG2, TIRAP, ZSCAN18, ZNF79, TSGA10, CBR1, TCP11L1, PGBD2, ABHD11, PEAR1, SLC25A10, DCDC2B, GUCA1B, PNLDC1, RNF215, FABP3, HAMP, SARNP, BMP8A, JOSD2, UHMK1, MXRA8, OR6C6, SPMIP4, ZBTB37, PAX3, EIF2AK4, MYH14, ITPRIPL2, PMM1, NUDT17, LCN15, ALDH1L1, ACRBP, PROM1, SMAD3, STK32A, CEP72, AFMID, COX15, SYT17, PKNOX1, VAV3, CFAP69, IL36G, CCDC134, CFAP410, NUDT19, IFT74, CNNM3, PRX, PCDHA5, PECR, MRPL17, TLCD2, NFKB2, ZNF417, KCNH6, LRRC74B, AKNA, BOC, SGCA, APOH, SLC22A8, IL11RA, ROR2, CES5A, CCS, ECRG4, TBX19, TSHZ2, BRF1, NCAPD2, BAIAP2L1, COL22A1, WIPI1, RAPGEF3, DDX43, HSPA1A, RCAN2, CPA1, THNSL2, GOLGA6L4, NFIC, USP20, RNF135, PBLD, ZNF497, IFNLR1, CKM, SDR42E2, LCA5, RFLNB, EXTL1, PLPP2, EEF1AKMT4, CCNK, TAGLN, HELZ2, ATF5, PDE6H, CRYGS, EHD4, TMPRSS6, SOX13, RASGRP3, SLC9A2, ZNF835, PTGDR2, SOX7, PLEKHH2, AMBP, IFI30, SPTY2D1, HSPA1B, MRPS26, DLX4, ZNF662, NCKAP5, HAPLN3, MYBPC3, AIM2, TRIM5, SULT1C4, NAT9, CASP6, LCNL1, ASPSCR1, BPIFC, IDUA, STX1B, AGER, REM2, EPHX2, OCEL1, NFYA, CCZ1, ZP1, RBFOX1, MYH7, LXN, CCDC154, B3GNT4, FAM184B, SLC6A12, RASD2, HMGCL, SMOX, ZCWPW1, FHL2, CPNE8, NDST1, NOM1, NPTX2, KCNK6, NPDC1, PALD1, CNTN4, ELOVL3, RGS9, RHBG, TLCD3B, SPDYE17, POPDC2, ABCG1, PYCR1, FAM135B, PCDHB11, RHBDL1, CCDC8, HSBP1L1, PLXDC1, NELFA, ZNF600, BCL2L10, SH2B2, OR52B6, FUT4, OTOP3, BLACAT1, ZNF486, TRPV2, DENND2C, ZNF524, CPT1A, TMEM38A, SAC3D1, TINCR, NFRKB, GAS2, DMC1, PIRT, HCN2, CCDC9B, IL10RB, CCL5, LCA5L, VIPAS39, VWA5B2, C1orf35, DRD1, RSAD2, IMPG1, CCDC137, FAM209B, HP, GATD3, LYPD5, RHD, KCNN4, FBXW4, GCNT2, HS3ST1, METTL27, LMF2, PLA2G4B, ELOVL2, NWD1, DDX39B, SLC31A1, KRT12, ZNF841, WHAMM, DRC7, NSUN7, ANGPTL7, GCNT7, ENPP5, PRF1, PCYT2, SEC22B, PMEL, EPM2A, CYBA, APOE, OR5H1, ZIC1, DCT, GRTP1, NOTCH4, BEAN1, C10orf143, RGPD4, KCTD18, CHL1, ARHGEF19, LHX2, STX5, HARBI1, FLRT3, ADAMTS7, HLA-DRB1, CNDP2, PTGES3L, NMNAT1, PIWIL2, JDP2, GRIN2A, NOSTRIN, KRT39, ERICH5, TUBB8, ZNF474, SLC6A20, C22orf15, DCAF16, ZBED8L, CLCN1, TIGD5, ADAP2, FUT2, TAS2R14, DOCK8, POLQ, TFEB, TMEM45B, FCGBP, TFB1M, BPNT1, MGAT4B, MSLN, ZDHHC4, GREB1, C2orf92, GARIN5A, ZBTB8B, TMEM220, DHX58, SLC15A1, DNAI1, C5, FIBIN, USF1, RBP3, PMM2, PPARA, ASS1, SUSD5, SLC35F2, SHD, RGPD3, ECHDC3, UBOX5, CASQ1, MRGPRD, SRP68, ZNF410, COL5A1, LRRC34, WFIKKN2, EIF5AL1, ACOD1, CD55, ZNG1F, TGM1, HRK, PHF11, RASGEF1B, NMRK2, RPS6KA1, FBXW8, DAAM2, TRIM7, ZNF843, TICAM1, ETHE1, PLEKHH1, LILRA6, COL7A1, ZNF853, SMO, AGT, LRRC4C, ZNF229, PER3, BHLHE22, LRRC23, STEAP4, EVI5, PBX2, D2HGDH, KLF15, NHLH2, ANKRD29, PWWP2B, SPRED3, SPON1, PHRF1, ATP1A4, RHOH, DSP, FBLN2, ASAH2, MESP1, TMEM186, MZB1, CRB2, TRPM4, PROM2, ARVCF, RNF217, EVC2, LEMD1, RAB11FIP1, TUBA3E, PYY, GYPB, PROX1, SFMBT2, CFAP418, ATP1A2, TMC2, ALG1L2, CLDN3, PYROXD2, PRDM7, CFAP300, BLID, DNAJB2, DUSP6, ATP10B, SULT1C2, CENPC, EYA4, SLAMF6, GRM7, TAS2R4, DUSP19, PPP1R3C
Column: 41467_2026_78474_MOESM4_ESM.xlsx-Suppl_Data_2h-gene

Genes (939): PAGE2B, DNAJB2, CRB2, CYP8B1, MESP1, SSTR2, KIRREL2, TICAM1, BCL2L10, WHAMM, SLCO3A1, MSLN, NTN1, LAMA1, PIGH, PROM2, PRDM8, TBC1D2B, LYRM9, CNGA3, NAGPA, HSPA1A, C2orf66, HAUS7, BORA, CRIP2, ACRBP, RGS9, SYT14, FRZB, EMC4, DR1, RAB11FIP1, PMM2, HARBI1, RGS16, PROX1, ITGAE, TM2D2, CPA1, BCAT1, MLST8, PON2, TMEM35A, POPDC2, FRRS1L, SLC41A3, ARMC7, PLD6, CXADR, SLC35A2, FAABTP, ADAP2, GK, TMEM168, LRRN3, PLPPR2, P2RY12, FAM135B, SMO, B3GAT1, PPT1, FAM171B, B3GNT2, ZNF26, C10orf143, HRK, SOX7, NGRN, DUSP19, KRT39, EPM2A, ZNF229, RIPOR2, DHRS3, SPRED3, PLOD1, DOCK8, LHX2, PPP1R27, COLEC10, SPTY2D1, PYY, EIF2S3, CHRFAM7A, PRX, FHL2, DPY19L2, PGAM1, PLXDC1, MICAL2, NRSN1, FAM241A, AFMID, EGFR, CCNI2, DCAF16, HSPA1B, NUS1, CCN3, PLEKHH1, ZDHHC2, PLPP2, SDCBP2, EFHC2, RBM48, EVC2, TINCR, STK32A, MYH7, NPTX2, NDST4, XAB2, MADCAM1, CHRNA3, BPNT1, RGS2, NRXN1, PGBD2, ADCY6, DEPP1, TMEM50A, PYROXD2, ZNF491, GET3, ATP6V0B, PCDHB11, IL11RA, RHOH, SLC44A1, APEX1, SNRPN, GUCA1B, GSDME, ZNF286A, MOK, ADAT2, IL36G, CSGALNACT1, ZNF497, GRIA2, TMEM242, RGPD4, ZNF850, NELFA, ZBTB37, NCKAP5, COL7A1, FGF11, TMEM143, NFIC, TMEM108, ETFRF1, ATP1A3, IFITM2, EPHA5, CPT1A, RSAD2, GAS2, HYAL2, CDH4, P2RX3, METAP1D, REPS2, CFAP69, ELOVL3, ZNF440, SARNP, RNF103-CHMP3, SULT1C4, PBLD, PASK, ZNF551, BAIAP2L1, TTC5, PDPN, AIG1, EIF5AL1, PRR13, APOE, STX1B, LAG3, ALG1L2, ZNF662, SELENBP1, CSTF1, KCTD18, NFYA, VAV3, MYOM1, RNF215, KLLN, STK26, WIPF3, S1PR1, MMP24OS, DNAH11, CCDC154, PYCR1, JOSD2, MXRA8, SPON1, NOA1, ABHD11, PCSK1, SLAMF6, DGAT2L6, ZDHHC4, DBF4B, IMPG1, AKR7L, FRMPD4, CHST11, AGER, CCDC8, PBX2, CD24, TMSB4X, ATP2B1, GLRB, PAX3, RGS20, CPE, ITM2C, MED31, ZNF79, NSUN7, ASPSCR1, OCEL1, IFI30, NAT9, TAS2R14, OR6C6, SUSD5, AMBP, BMP8A, ENC1, COL4A6, ABCD1, PLP2, PTGDR2, HDAC9, GTF2H2C, B3GNT4, GABPB2, ZP1, CES5A, EI24, CLDND1, CNDP2, GCNT7, RASSF4, STX5, ETHE1, LMF2, RBFOX1, SLC6A20, NPR3, NDFIP1, FLNA, SHTN1, PIM2, CASQ1, CAMK4, IAH1, CFAP418, SLC35B2, PCDHA5, S100A10, HP1BP3, ZNF474, FAM107A, SYT17, DLG2, ATP1B4, METTL27, RUMY2, ASAH2, CLDN3, IGSF21, DGCR6, ZBTB9, ZNF486, ATG4A, TMEM220, BTBD6, NECAB1, OCRL, SMIM17, TBR1, CADM2, TLCD3B, GARIN5A, TAS2R4, KIF14, DGKH, MRGPRD, TOR1A, IGSF8, IFNLR1, LINS1, VIPAS39, ANOS1, NTS, TMEM250, GPR75, PAWR, BIVM, CPNE8, NOSTRIN, NPIPB3, DTX2, GPR88, AK4, EVI5, BAIAP2, FUT4, FGF12, ZIC1, BEAN1, NDRG1, MRPL17, FUT2, PPP1R1B, ARC, GRM7, LRRC4, GPRASP1, PACS2, LRRC4C, LCA5L, PRF1, ARHGEF19, OTOP3, RSPH10B, CCDC90B, USP20, NOM1, TIGD5, TIMM10, RALYL, LRRCC1, PER3, PLPPR4, TAGLN, CEACAM1, MICA, KPNA2, CBFA2T2, KLHL29, IFT74, CDH7, FAM209B, ACTL6A, SRP68, DDX25, RGPD3, CHST14, TRIM5, CELF4, FBN2, RCC1, TMPRSS6, ZWINT, IGFBP5, APLP1, SLC4A10, FAM117B, BDH1, ZCCHC12, SLITRK6, ELAC2, ARMCX1, MYH14, CNTN4, LRRC37A, SEPTIN6, ADAMTS1, RNF138, ZNF334, PEAR1, CDO1, HS3ST1, GRIK2, MXRA5, ZNF385D, TMEM221, ACP6, PALD1, GCNT2, ZDHHC21, SDR42E2, IL10RB, NUDT17, ETFA, RGS7, NRCAM, SEMA5A, PIAS2, FOXRED2, ZNG1F, CCDC134, GAREM1, PFKL, BPIFC, EGF, RHD, TTL, ALKBH2, RCAN1, VMA21, DLX4, PROM1, SLC9A7, GSTM3, SLC15A1, SOX13, SIRT3, RNF135, DOK6, TUBB8, PDE6H, CFAP300, EFHD2, BCL11B, NPDC1, CXCL8, DAAM2, PLA2G4B, KCNH6, PHYHIPL, FAM228A, ITPRIPL2, HACD2, TMEM266, ZSCAN9, ATP10B, NMRK2, HKDC1, CKM, GPKOW, KCNJ6, RASGEF1B, FOXO3B, TSEN2, NBPF10, ZNF213, HS3ST4, PHRF1, TSHZ2, JDP2, VRK1, APOLD1, SLC24A4, DRC7, GDAP1, ATRNL1, GALNTL6, LRRC34, ARSB, HIGD1A, ACVR2A, CHL1, TNFRSF13C, NMNAT1, ELOVL2, GNB4, SEC22B, C2orf92, EPHX2, SLC25A29, DCT, KCNN4, SGCB, CXCL14, CHGA, KRT12, ZNF843, PWWP2B, SNX21, AGPAT4, TMEM120B, OR52B6, CHST9, EPB41L3, HMGCL, PLEKHH2, ZNF841, CLCN5, FABP3, HP, IDUA, FLRT3, NEK5, POMZP3, HAS3, TM2D3, AKR1C1, FBLN2, ANGPTL7, GOLGA6L4, PPARA, SIPA1L2, ATP11C, GABRB2, VWA3B, EXTL1, ISLR, TRIM67, DHX58, USF1, GPR27, SLC15A5, VWA5B2, PDE1A, CSMD2, ANKRD29, HELZ2, NWD1, TSGA10, SNX7, ARL6IP1, APOH, DBI, PLK2, STK10, ZCWPW1, C1orf35, ZFX, PTPRZ1, MAOB, C1GALT1, INPP5D, ZNF600, OLFM3, ZNF285, NUTF2, SELENOT, SHD, PROCA1, HCN1, PPFIA4, PKNOX1, DCTPP1, TRIM7, PLEKHF2, ZBED8L, FAM184B, CLCN4, AIM2, SULT1C2, LXN, CDC50A, FIBIN, SLC7A3, FBXW4, PCSK7, DACT1, PMEL, XK, BHLHE22, REM2, GABRB3, TMEM38A, DDX39B, ZSCAN18, LRRC3B, SEZ6L2, GGH, DDIT3, UQCRFS1, CCNK, SNRNP48, DMC1, KLF15, RTN1, NUDT19, SNAP25, PTCHD4, TMEM177, RGS7BP, ADAMTS3, DUS3L, IFITM3, LCNL1, HMGN2, LMNB1, DUSP1, AKNA, DDX43, SCD5, MTMR9, CORT, GRIK3, PDK2, NELL2, KANK4, DRG2, DMRTA1, FAM3C, WIPI1, PENK, ENTPD1, NPC1, TTYH3, PLEKHA2, RHBDL3, C5, RNF5, ENPP5, BCL11A, AGT, ZC3HAV1, PLPPR1, UPF3A, C6orf89, EGFL7, UCP2, KAT2B, CHM, MGLL, TUBA3E, COL5A1, HLA-DRB1, NPTN, ZNF296, DHX16, PTGES3L, CFAP96, ADAT1, ECRG4, MGAT4B, SLC22A8, C22orf15, RWDD3, SYN3, SLC25A10, CYYR1, LYG2, DCDC1, PMM1, CACNG5, COX15, SPMIP4, SLC31A1, ALDH1L1, CCZ1, ARL6IP6, GREB1, LRRC74B, TEX11, FCGBP, GPR153, LEMD1, CASP6, SLC9A2, ZNF835, CCL5, PPP1R3C, PSCA, FUT8, FTSJ1, RAB39A, GPR19, PHACTR1, RTL5, USP27X, TRPM4, XRCC2, POTEI, GAS2L2, FBXW8, ARRDC4, GSKIP, ARVCF, ARHGAP4, MGAT4C, CNNM3, UBE2N, GPC6, TGM1, DENND2C, ACOD1, EBPL, AEN, RTN3, TIRAP, COL22A1, SMOX, MRPS26, POLQ, ZNF407, PRDM7, GRIN2A, ZNF804A, PIWIL2, NOTCH4, PHF11, MYBPC3, ZNF410, ZNF77, GATD3, PECR, CREB3L3, ATP1A2, FSTL5, GPC3, RNF217, DIAPH2, ZNF783, NCAPD2, TOX, ZNF417, CENPC, RHBDL1, CCDC82, KCNK6, LRRC23, TMEM39B, CCDC137, SMAD3, TAFA2, RAB40A, ADAMTS7, TPI1, GALNT14, SPDYE17, FAM50A, TWF1, MMP15, GRTP1, ASXL3, ZNG1A, TFEB, OLFM1, SIAH3, CBR1, NIN, CFAP221, COL6A3, NDST1, DCDC2B, INSM1, GGPS1, FAM174A, ROR2, RIC3, NUP50, EIF2AK4, ALAD, HSBP1L1, CCS, C1S, SOX15, TMEM45B, TBX19, SULF1, PALMD, DIRAS1, SLC2A14, CAPG, UBOX5, BOC, CFAP410, ZNF611, RASGRP3, SPOCK1, INSYN2A, RS1, ZNF853, GTF2E2, SAMD14, ATF5, ELAVL3, MTM1, WSCD2, ZSWIM5, GYPB, LCN15, TP53AIP1, GLUD2, IFI44L, DRC4, TIMP3, TCP11L1, UNC5A, BLID, SYTL2, NEGR1, SH2B2, DUSP6, DSP, CEACAM19, SIK1, HCN2, WFIKKN2, STRA6, LIN7A, FAM149A, ZMAT3, NRG3, MAP7D3, LYPD5, PDGFC, RTN4IP1, SLC6A15, VDAC2, ASS1, BRF1, BAX, AMOT, ARHGAP11B, TRPV2, TRIP6, LCA5, NHLH2, EXOSC8, PCYT1B, PTPRM, BLACAT1, HAMP, SLC35F2, DNAI1, ARL4D, CACNA1G, SPSB2, SFMBT2, CRH, STXBP6, ZNG1B, RHBG, UHMK1, PCYT2, IFT80, OR5H1, LILRA6, CDKN1A, C11orf87, ATP1A4, ABCG1, TRIM71, CLVS2, RCAN2, DMGDH, THNSL2, MTHFSD, MEGF9, EMD, ZNF524, TFB1M, MOSPD1, TLCD2, SAC3D1, ZBTB8B, SLC2A3, ECHDC3, SEMA3A, NHERF4, EYA4, STK33, NFKB2, FTCD, PIRT, MZB1, RBP3, SFT2D2, HEY1, ATP6AP2, CADM1, B3GAT2, TRAPPC6A, SATB1, GPM6A, CLCN1, CCDC9B, C3orf18, XRCC3, UNC13A, LMO7, STEAP4, TEKT3, ZNF446, IMMP2L, DUSP2, ADAM8, CEP72, LRRC7, ACAD8, CRYGS, RPS6KA1, CHCHD7, EHD4, PDE1C, RAPGEF3, SLC8A1, AR, C5orf15, RFLNB, PNLDC1, D2HGDH, CNTN1, SCG3, TTLL7, FLRT2, MYO5B, TMEM186, SGCA, CD55, SPTBN1, HAPLN3, FAM24B, EEF1AKMT4, TMEM196, THOC3, TIMM22, DGKK, IFNAR1, PRKCE, LRRC45, ROR1, TMEM128, LDB2, RASD2, ADAM10, NFRKB, C1QTNF3, ZNF224, CYBA, TAS2R30, RPGR, TMC2, MRM1, DRD1, ERICH5, GINS1, OCIAD2, C4A, SLC6A12, METTL1
Column: 41467_2026_78474_MOESM8_ESM.xlsx-Fig_3-d_vld_expression_of_bRG_DEGs

Genes (10): FLRT2, SEMA5A, NRXN1, BCL11A, NGRN, PTPRM, ENC1, BAIAP2, NRCAM, FAM107A
Column: 41467_2026_78474_MOESM8_ESM.xlsx-Suppl_Fig_7-j_candidate_gene_TPM; 41467_2026_78474_MOESM8_ESM.xlsx-Suppl_Fig_7-Unnamed_1; 41467_2026_78474_MOESM8_ESM.xlsx-Suppl_Fig_8-a_candidate_genes_TPM; 41467_2026_78474_MOESM8_ESM.xlsx-Suppl_Fig_8-Unnamed_1; 41467_2026_78474_MOESM8_ESM.xlsx-Suppl_Fig_11-a_candidate_genes_TPM; and 1 more

Paper: PMC13652802 (part 2 of 2)
